Gene lists read by software from the paper's tables and supplementary files (Rummagene). Names were converted to human gene symbols, whatever the organism studied; row order is not kept.

Genes (55): ASPN CD44 RBSN SCRT1 MKNK1 ALCAM PLA2G5 CXCL12 TIMP2 PTMA ELK1 DLX1 RNF121 PNMA3 POU4F2 MAPK3 TIMP3 MMP11 RHOA SRF ACBD6 NKX2-2 PLAU PIP5K1C MPZ ABCF2 MBTPS1 C1QL1 CACYBP NME4 MCAM NUDT8 TP53 CACNB1 PDGFD PJA2 CDKN2A SATB2 CELSR2 PIP5K1A KATNAL1 RBM14 SLC29A4 SLC12A5 RECK NECTIN1 SELENOO ERBB3 SOX4 METAP2 ARHGDIA SMAD4 CDK5R2 HAND2 SMARCD1
Column: Table1.DOCX-0-gene
Caption: potential targets for miR-483-5p. A total of 55 candidate mRNA targets were found (Table **S1**)  Primer sequence of candidate gene  Click here for additional data file

Paper: PMC5770356
